Source: Rummagene, which extracts columns of genes from supplementary tables. Genes are given as human symbols even where the study used another organism, and not in the table's order.

Genes (617): AATF, ADNP, ADNP2, AEBP1, AFF3, AHCTF1, AHR, APP, ARHGAP35, ARID4A, ARNT, ARNT2, ASCL1, ASH2L, ATF2, ATF3, ATF4, ATF5, ATF6, BACH1, BARX2, BATF, BAZ1A, BAZ1B, BAZ2A, BAZ2B, BBX, BCL11A, BCL3, BCL6, BCLAF1, BMAL1, BPTF, BRD8, BRPF1, BTAF1, BUD31, CAMTA1, CAPN15, CBFA2T3, CBFB, CBX2, CDKN2A, CEBPA, CEBPB, CEBPD, CEBPG, CEBPZ, CGGBP1, CHD5, CIC, CIRSR, CITED2, CIZ1, CLOCK, CNBP, CNOT8, CREB1, CREB3, CREB3L2, CREBBP, CREBL2, CREBZF, CREM, CSRNP2, CTBP1, CTBP2, CTCF, CUX1, CUX2, DBP, DDIT3, DENND4A, DLX4, DLX5, DMTF1, DRAP1, DUX1, DZIP3, E2F2, E2F3, E2F4, E2F5, E2F6, EGR1, EGR2, EGR3, ELF1, ELF2, ELF4, ELK1, ELK3, ELK4, EMX2, EP300, ERF, ERG, ESR1, ESR2, ESRRA, ESRRG, ETS1, ETS2, ETV5, ETV6, EWSR1, FOS, FOSB, FOSL2, FOXC1, FOXC2, FOXD1, FOXF1, FOXG1, FOXJ2, FOXJ3, FOXK2, FOXM1, FOXN3, FOXO1, FOXO3, FUBP1, FUBP3, GABPA, GAS7, GATA1, GATA2, GATA3, GATA4, GATAD1, GCFC2, GFI1, GTF2H3, GTF2H4, GTF2I, HBP1, HCFC1, HCLS1, HDAC1, HDGF, HELZ, HES1, HESX1, HHEX, HIC2, HIF1A, HINFP, HIRA, HIVEP1, HIVEP2, HLTF, HLX, HMG20B, HMGA1, HMGA2, HMGB1, HMGB2, HNF1B, HNRNPAB, HOPX, HOXA1, HOXA10, HOXA5, HOXB2, HOXB7, HOXC4, HOXC6, HOXD13, HOXD8, HR, HSF1, IFI16, IKZF1, ILF2, ILF3, INSM1, IRF1, IRF2, IRF3, IRF4, IRF5, IRF7, IRF8, IRF9, ISL1, JARID2, JUN, JUNB, JUND, KDM1A, KDM5A, KDM5B, KDM5C, KLF1, KLF10, KLF12, KLF4, KLF5, KLF6, KLF9, KMT2A, LEF1, LHX1, LHX2, LITAF, LMO1, LMO4, LYL1, MAF, MAFF, MAX, MAZ, MBD1, MECP2, MEF2A, MEF2B, MEF2C, MEIS1, MEIS2, MEOX1, MEOX2, MGA, MITF, MLLT10, MLX, MLXIP, MNT, MNX1, MORC2, MORC3, MRPL28, MSC, MSL3, MTA1, MTF1, MTF2, MXD1, MXD4, MYB, MYBL1, MYBL2, MYC, MYF6, MYOG, MYRF, MZF1, NEUROD1, NEUROG3, NFAT5, NFATC1, NFATC3, NFATC4, NFE2, NFE2L1, NFE2L2, NFE2L3, NFIB, NFIL3, NFKB1, NFKB2, NFRKB, NFX1, NFYA, NFYB, NFYC, NKRF, NKX2-1, NKX2-5, NOAZFP, NOLC1, NOTCH2, NOTCH3, NPAT, NR1D1, NR1D2, NR1H2, NR1H3, NR2C1, NR2C2, NR2E3, NR2F1, NR2F2, NR2F6, NR3C1, NR3C2, NR4A1, NR4A2, NR4A3, NR5A1, NSD2, PA2G4, PATZ1, PAX1, PAX4, PAX7, PAX8, PBX1, PBX2, PBX3, PCGF2, PFDN1, PHF1, PHF2, PHF20, PHF21A, PHTF1, PHTF2, PITX1, PITX2, PLAG1, PLAGL1, PLAGL2, PML, POU1F1, POU2F1, POU2F2, POU3F1, POU3F2, POU4F1, PPARD, PPARG, PRDM1, PRDM2, PRKDC, PTTG1, PURA, RARA, RB1, RBL1, RBL2, RCAN1, RCHY1, REL, RELA, RELB, RERE, RFX1, RFX5, RFXAP, RLF, RNF4, RNF6, RPL7, RRN3, RUNX1, RUNX1T1, RXRA, RXRG, SATB1, SATB2, SHOX2, SIX1, SIX3, SLC30A9, SMAD1, SMAD2, SMAD3, SMAD4, SMAD5, SMAD7, SMARCA4, SNAI2, SNAPC2, SNAPC4, SOX1, SOX11, SOX15, SOX2, SOX3, SOX4, SOX5, SOX9, SP100, SP140, SP2, SP3, SPEN, SPI1, SPIB, SREBF1, SRF, STAT1, STAT2, STAT3, STAT4, STAT5A, STAT5B, STAT6, STRN3, SUPT4H1, SUPT6H, TADA3, TAF10, TAF12, TAF1B, TAF2, TAF4, TAF4B, TAF5, TAF5L, TAF7, TAF9, TAL1, TARDBP, TBL1X, TBP, TBR1, TBX1, TBX19, TCEAL1, TCF12, TCF20, TCF25, TCF3, TCF4, TCF7, TCF7L2, TCFL5, TEAD3, TEAD4, TFAM, TFAP2A, TFAP2B, TFAP2C, TFAP4, TFCP2, TFDP2, TFEB, TFEC, TGIF1, THAP11, THOC1, THRA, TLX1, TLX2, TOP2A, TOP2B, TP53, TP63, TRAFD1, TRIM22, TRIM25, TRIM27, TRIM28, TRIM29, TSC22D1, TSC22D2, TSC22D3, TSC22D4, TUT4, TWIST1, UBN1, USF2, UTF1, VAV1, VDR, VEZF1, VPS72, WIZ, XBP1, YBX1, YBX3, YY1, ZBED1, ZBED4, ZBTB1, ZBTB11, ZBTB14, ZBTB16, ZBTB17, ZBTB18, ZBTB20, ZBTB22, ZBTB24, ZBTB25, ZBTB35, ZBTB43, ZBTB48, ZBTB5, ZBTB6, ZBTB7A, ZC3H11A, ZC3H14, ZC3H15, ZC3H3, ZC3H4, ZC3HAV1, ZCCHC14, ZCCHC24, ZDHHC17, ZDHHC18, ZDHHC3, ZEB1, ZEB2, ZFAND5, ZFC3H1, ZFHX3, ZFP36L1, ZFP36L2, ZFPL1, ZFR, ZFX, ZFY, ZFYVE16, ZFYVE26, ZFYVE9, ZHX2, ZHX3, ZIC1, ZIC2, ZKSCAN1, ZKSCAN4, ZKSCAN5, ZKSCAN7, ZMIZ1, ZMIZ2, ZMYM2, ZMYM3, ZMYM4, ZMYND10, ZMYND11, ZMYND8, ZNF10, ZNF101, ZNF124, ZNF134, ZNF135, ZNF140, ZNF142, ZNF146, ZNF148, ZNF154, ZNF160, ZNF165, ZNF174, ZNF175, ZNF177, ZNF184, ZNF185, ZNF189, ZNF195, ZNF200, ZNF202, ZNF205, ZNF207, ZNF211, ZNF217, ZNF22, ZNF222, ZNF23, ZNF230, ZNF239, ZNF24, ZNF248, ZNF250, ZNF253, ZNF254, ZNF263, ZNF264, ZNF266, ZNF267, ZNF268, ZNF273, ZNF274, ZNF292, ZNF318, ZNF32, ZNF337, ZNF33B, ZNF35, ZNF354A, ZNF365, ZNF384, ZNF410, ZNF415, ZNF428, ZNF43, ZNF44, ZNF451, ZNF460, ZNF467, ZNF473, ZNF500, ZNF510, ZNF516, ZNF518A, ZNF529, ZNF549, ZNF592, ZNF593, ZNF629, ZNF638, ZNF646, ZNF652, ZNF674, ZNF7, ZNF710, ZNF711, ZNF76, ZNF787, ZNF799, ZNF8, ZNF804A, ZNF821, ZNF84, ZNF85, ZNF862, ZNF91, ZNF92, ZNHIT1, ZNHIT3, ZPR1, ZRSR2, ZSCAN12, ZSCAN9, ZZEF1, ZZZ3
Column: mmc5.xlsx-Table_S4-Table_S4_Full_VIPER_Master_Regulator_Results_Related_to_Figure_2

Paper: PMC10983045
